Paper: PMC12254821
Gene lists read by software from the paper's tables and supplementary files (Rummagene). Names were converted to human gene symbols, whatever the organism studied; row order is not kept.

Column: mmc1.docx-0-gene
Genes (18): CCN2, GADD45B, EGR1, GAB2, BMP2, CEBPB, DKK1, HIF1A, RUNX2, ANGPT1, ICAM1, NLRP3, VEGFB, MANF, GSDMD, FOS, GAPDH, IL18
